Paper: PMC3492804
Gene lists read by software from the paper's tables and supplementary files (Rummagene). Names were converted to human gene symbols, whatever the organism studied; row order is not kept.

Column: CG-13-646.nxml--Candidate_Gene
Caption: **4**  Effects of MS Risk Alleles on Intermediate PhenotypesCD40CD58CD6HLA-DPB1* 0301IL2RA (CD25)IL7RASP140TNFRSF1ATYK2
Genes (42): ARL6IP4, BACH2, BATF, CBLB, CD40, CD58, CD6, CD86, CXCR5, CYP24A1, CYP27B1, EOMES, EVI5, HHEX, IL12A, IL12B, IL22RA2, IL2RA, IL7, IL7R, IRF8, MALT1, MAPK1, MERTK, MYC, PLEK, PTGER4, RGS1, RPS6KB1, SCO2, SOX8, SP140, STAT3, TAGAP, THEMIS, TNFRSF1A, TNFRSF6B, TNFSF14, VCAM1, ZFP36L1, ZMIZ1, ZNF746

Column: CG-13-646.nxml--Gene_Implicated_by_GWAS
Caption: **4**  Effects of MS Risk Alleles on Intermediate PhenotypesCD40CD58CD6HLA-DPB1* 0301IL2RA (CD25)IL7RASP140TNFRSF1ATYK2
Genes (9): CYP27B1, GALC, IL2RA, IL7R, IRF8, MANBA, MERTK, TNFRSF1A, TYK2

Column: CG-13-646.nxml--Gene
Caption: **4**  Effects of MS Risk Alleles on Intermediate PhenotypesCD40CD58CD6HLA-DPB1* 0301IL2RA (CD25)IL7RASP140TNFRSF1ATYK2
Genes (7): CD40, CD58, CD6, IL7R, SP140, TNFRSF1A, TYK2
